Paper: PMC12109896
Gene lists read by software from the paper's tables and supplementary files (Rummagene). Names were converted to human gene symbols, whatever the organism studied; row order is not kept.

Column: cimb-47-00356.nxml-Table_1-Gene
Genes (7): ATF3, BAX, CREB3L1, ELF3, GAPDH, GDF15, PTEN
